Paper: PMC12440447
Gene lists read by software from the paper's tables and supplementary files (Rummagene). Names were converted to human gene symbols, whatever the organism studied; row order is not kept.

Column: medi-104-e44262.nxml-Table_1-Name
Genes (7): SRC, STAT3, AKT1, EGFR, IL6, TNF, ALB

Column: medi-104-e44262.nxml-Table_3-CAS_number
Genes (5): PTPN1, ESR2, ESR1, CYP19A1, IL6

Column: medi-104-e44262.nxml-Table_3-CAS_number_1
Genes (5): HSD17B2, ADORA1, ACHE, ADORA2A, EGFR
